Gene lists read by software from the paper's tables and supplementary files (Rummagene). Names were converted to human gene symbols, whatever the organism studied; row order is not kept.

Genes (1158): INPP5K RIMKLB CCNI ZFC3H1 PICALM SUSD4 GNG2 PTPRM PPP2R5C SRSF10 LMAN2 HP1BP3 CERS6 GSDMD POLD3 ARID1A PKD2 ARHGAP15 GRAMD1A RPS4X ABCB4 SETBP1 SPI1 ABCC4 MBNL2 PKN2 RHBDF2 INPP5D ESRRG SSBP2 APOE SEM1 TMEM9B RBPMS BHLHE41 RSRP1 SSB ITGB5 PSME4 UBA52 CMKLR1 CDC40 EEF1A1 GADD45B ADK RRP12 SNX13 INPP4B SUCLG1 SORT1 LCP1 LDLR MARCKS ARRDC3 CLDND1 CNPY2 PKM KIF16B PPP1R35 RPL19 RPL7 ERCC3 CD72 MAP2K6 XPR1 PLXNA2 DENND1A MVB12B DOCK2 PNISR DDT PI4K2A CHID1 FAM89A MGST3 POMP IGBP1 PPP3CA RPSA SLC8A1 HDAC9 ARHGEF12 RPL22 SPRED1 KCNK13 CORO1B ZFHX3 HDAC1 PLXNC1 TOMM6 SYTL3 RASSF3 MBOAT7 MYO15B CD48 ANKRD11 ATP5MC2 SLC11A1 VPS28 CASP7 HS3ST1 RPL10 RPS12 NCF4 NDUFC1 PELI1 SUPT3H LOXHD1 AGA SQLE CKB KRTCAP2 AASS ARHGAP24 SNRPB2 ITSN2 GALNS THSD4 ITPR2 MINK1 IRAK2 LAMTOR4 CLTA RGL2 PCNT TMEM59 CCL3 PHLPP1 CYFIP1 ACAA2 PNRC1 TAGLN2 CACNB4 VTI1A BAX TTLL5 TAF1D SRP9 ABR RPL5 OCIAD1 ETV5 SRGN KCNQ1 FOXP1 LCORL YWHAZ LAPTM4A STX11 DENND4A CD53 ATP5F1D SQSTM1 HEATR3 FKBP5 ARPC1B ATP5MC3 MTCL2 HSPA1A RAB34 TNFSF13 MZT2B RPL34 PTPRC RBM3 POLG2 FRMD4A CMIP FDFT1 FNDC3A PSME1 DUT ATP5IF1 DOCK10 IFI6 IQCN SARAF TMEM67 SMIM7 ELOVL1 BAIAP2 ADAM28 TIPE3 LRRC25 HYCC1 TCIRG1 CARD16 UNC13B QKI TOP1 RPS3 NCOA2 RPS7 PDE1A MRPL53 ERC1 NAV3 PLAT ATP5MK ALDOA MPP1 ARID4B OST4 CARMIL1 ZNF706 NCF2 SYNGR2 ABCD3 ERV3-1 UBE2I EPB41L2 MILR1 NDUFB5 CD8A TTC3 CDC42 RPL24 CD37 FMN1 EYA3 RPL35A SLC25A29 ABCC1 OSBPL8 CD46 MBP FOS IFI16 NARS1 TMEM119 TMCC1 TOMM20 REEP3 ARGLU1 FUCA1 SLIRP LUC7L3 DDHD1 RANBP9 RPL36 ACTB COMT ST3GAL6 NUFIP2 ATXN10 PGM5 RPL37 ITGAM LYL1 SLC49A4 NDUFA3 SSBP4 RPS28 GPHRA RPS9 ZNF407 OTULINL C1QB RUBCNL BLOC1S2 GKAP1 ERICH1 KCNAB1 COMMD10 RPS2 FIS1 NAA20 PDK4 IRF3 EXOSC6 ABHD18 CTSF RPL23A HSPA5 MAP4K3 CTSC UBE2E2 TBC1D22A ITSN1 SIPA1L1 MPST TMED9 PLD4 MAML3 TRABD GAS6 RAPGEF1 IFI27L2 ADARB1 CCDC12 RGS19 ATP5F1E TPCN1 BBX RPS15 CALR AGAP1 ZSWIM6 TBC1D14 STK10 ATM SAT2 VAMP8 NFKB1 TEX14 ZNF614 UBR3 RNASEK CRIP1 TBC1D5 OSBPL1A HSP90B1 CSTB RPL27 RIN3 SNX29 FBXW7 ARHGAP22 GALM RAB12 MLXIP SH3KBP1 RPS23 FTH1 H2AJ EXOC6 CD5L SLC25A25 ARPC5 INTS8 BAIAP2L2 TMEM51 TRIM22 ZNRF1 NACA DDX10 UBXN1 COXFA4 CFD WDR7 PSMC4 EML4 LENG8 ATXN7 FTL LCOR NAA15 NSMCE3 GATAD2B CCDC91 AOPEP ARHGEF3 RBMS3 ULK4 RPS18 VKORC1 CYTH4 RPL38 FOXN3 CCDC6 HSBP1 NFATC3 CHCHD7 COMMD6 HERC4 YTHDC1 GCNT2 NIBAN1 TIAL1 COPS9 ETV6 IQSEC2 ZFAND3 CASS4 ATP6V0B NCOA4 RABAC1 LAGE3 VSIG4 SPINT1 NDUFB7 RASL10A BIN2 GRN DPYSL2 NAGA TRIO TKT CCK ANKRD44 VMO1 RPL32 TSC22D3 RSRC1 PTPRE SLC30A7 DBNL MBNL1 LILRA1 RPL27A RNF19B KRT10 SRSF3 AKR1A1 PLA2G4A SMARCA2 EDF1 PDCD7 CIAO2A PCF11 MX2 APPL1 ARL15 HS3ST4 CCDC146 SRGAP2 MKLN1 TNFAIP3 KIF1B CUX1 TRMT112 PTGDR2 KCNQ3 PDCD1LG2 UBE3D IFI27 NDUFA1 NSD1 AVPI1 ATP2C1 KDM2A BHLHE40 CAPZB RBM5 ARAP1 PDRG1 MYO5A KPNA1 SFPQ SEC62 RPRD2 MARK3 RPL28 RGS12 TEX264 SVBP BABAM2 C1QA CEBPA HEXB DNASE2 CD163 SYT17 CDKL5 PIP4P1 FRYL MGAT1 ELMOD3 ATP2B1 DIP2B FAM216B BLNK NDUFB4 FARP2 NARS2 SNAPIN ZNF385A EFCC1 PTGER4 GSTP1 CCDC171 HMGCL MXD4 FGL2 QTMAN TUT7 PACSIN2 CTSD APP ITPR1 RPS17 CREG1 NAA50 FUCA2 ABCA1 TPT1 HMGA2 WDR83OS ATG101 RNF145 DYRK1A MX1 CLSTN1 SAT1 PET100 IRF9 FAM133B TLN2 TPD52 STX6 CITED2 ST6GAL1 RPL13 UQCRQ ADGRG5 RASGEF1C ATP6AP1 ITM2C CREBBP APRT RTTN EPB41 MGAT5 RAPH1 PNN TCF12 GRK3 SND1 ADGRG1 NDUFB10 BIRC6 DISC1 BCAP31 LDLRAD4 RNGTT EGFL6 FUBP1 GALNT10 NEDD9 RAB1A COG5 HCK FARS2 TMEM156 RPL6 MS4A7 TPP1 DOCK4 ARHGAP26 PRKCB CHMP5 POPDC3 AASDH PDE4B RPS16 EIF4A2 MFNG PHF21A FRMD4B MACF1 FLCN BUD31 USP6NL BCAP29 MSR1 NAGK SPRY1 LHFPL2 TMEM179B B2M BLTP3A SUMO2 BIRC2 ULK2 GIMAP1 IL10RA AKAP13 EEF1D SREBF2 RPS25 RNASE6 RPL41 NUP214 KLHL18 GNAQ MAN2A1 SKI PSMA4 REX1BD SPRED2 SALL1 CCL4L1 FGD2 RUNX1 ST6GALNAC3 RPL3 RERE CC2D2B CHRNA1 DIAPH1 SERPING1 WDFY3 FGD4 DIAPH2 MOB1A RPS4Y1 HIC2 DRC8 SEC31A ALDH2 ANKH H1-10 MTSS1 CPT1A PREX1 ATP6V0E1 JAK2 CACNA1A COPS6 CRY2 RCOR1 IL15RA YPEL3 SF3B5 FMNL2 HHEX ANAPC16 SAMD4A ACTR10 FOLR2 CD14 NDUFA7 FBXO11 FSCN1 RBM23 CCNDBP1 MSMO1 NFKBIB NDUFS7 ELMO1 MAFG FDX1 VDAC1 CX3CR1 HSPA4L XPO5 SELENOS CEBPD RHOB RNMT PTPRJ EXOC4 SIK3 MNDA ARID2 FAM53B CHD7 RPA3 ATF6 PHPT1 GABARAPL2 WHRN H2AC20 VPS13B RNFT1 COMMD3 RASAL2 BST2 CIRBP TNFSF13B CRNKL1 EEF2K ANXA5 SNTG2 TLR4 CCNT2 BCAR3 LCP2 PTPN6 RPL21 MAP2K2 NDUFB8 PRMT2 RPS29 BMP2K VDAC3 SCPEP1 CERK TEC RPS20 RAPGEF6 KLF12 LDB2 TMA7 SLCO2B1 RYBP UQCRC1 SLC39A7 CPED1 SCN1B SFMBT2 SH3RF3 NMRAL1 NRP1 TP53BP1 UBB IFI44L TBC1D1 SLC25A37 PDK1 BATF3 CLASP2 OXR1 RAF1 NME2 RER1 NCKAP5 RPL30 RPLP0 PLD3 RPL15 RAB5C NBEA LRP6 TMBIM6 PRKCA RPS6KA5 PSMC5 SON TEX2 NMT1 FCHSD2 CCT5 RPL36AL TMSB4X CYB5R4 TYROBP TIPARP DNAJC19 ZNF516 ADORA3 COTL1 FBXO34 NUMA1 IFI44 CCDC107 RPA2 GABRA3 CAB39 MRPS12 CHEK2 C2 CHMP4A SNRNP70 ITM2B PAPPA MERTK KDM6A CPOX WFS1 RNF149 FAM149A ICE1 RPS21 SMDT1 TMEM86A PQBP1 AKAP6 FGFR1 CSGALNACT1 PALD1 PIK3IP1 ANKS1A HYI NFE2L3 RPS26 LYVE1 RPL7A EIF2AK2 RPL35 NDUFV3 TACC1 PFDN5 EEF1B2 PLVAP PUM1 IRF5 GALNT13 MS4A4A MRPL51 NCOA3 CLASP1 TSPAN33 SPPL3 RPS5 PITPNC1 PDE12 DYNC1LI2 CEP170 LGMN SP110 COP1 DST SDK1 FLI1 GNB1 MAN1B1 RSRC2 SMIM26 NDUFC2 RPS10 TSEN54 SRSF11 CCDC97 NME3 UNC93B1 ADAM17 RLF STAG1 ARID1B ETS2 NT5DC1 SELENOW MAP3K5 CHKB SKAP2 EIF1 CIAO2B ABI1 PANK2 NFKBIA PLAC8 DUSP10 GPSM3 RREB1 RPL23 POLR2L ATRAID SEMA6A ATP5ME MCF2L CDKAL1 MTPN NAA25 PRDM2 ARPC3 TAOK1 CHCHD10 SSBP1 RNF130 EEF1G LACTB2 CD300A RRAS ARMCX2 NOP10 UVRAG IFNGR1 SCFD2 ATP5PF PSAP MAN1C1 PCYT1A HIPK2 SKIL RPL13A TERF1 TLR9 DLG1 TRAK1 CDYL IL18 PSMB9 TBL1XR1 KCNIP1 SH3GLB1 DOCK8 LIMD2 ATP5MJ CABLES1 WAPL ROGDI ELOVL5 ACAP2 FOXO3 HERC1 AHI1 SLX1A CD80 HNRNPU CAPRIN1 TMEM231 MDGA2 CARD19 CIMAP1B HSPA9 ARRB2 BRI3 COX14 DRAM2 PLEKHG1 ATP6V1F SLC16A7 OLR1 PAQR8 UNC50 RPL37A MEF2A PSMA5 LRCH1 RAMP1 WDFY2 MSL2 EIF4A1 LYN JMJD1C ATG4B MAPRE2 DDIT3 MAP3K9 DCXR GRB2 RSL24D1 BRD9 SORL1 CTTNBP2NL HMGN3 PARP8 RCN3 ASAH1 SUSD6 GPAT4 RPL9 SMARCD3 MITF CLNS1A RAB11FIP5 XPO6 VAV3 UBR5 RBM47 GPR34 TIA1 ATF4 GIMAP7 KLF2 RPL18 CTBS RGS10 ARRB1 LAMP1 HSPH1 ETF1 SPAG9 RABEPK RPL14 HSD17B4 HSF1 PITPNA OGFRL1 RFX3 EIF3F ZSWIM4 ZNF432 TRERF1 OSBPL11 AMOT FBXW11 PNP FAM32A ZHX3 ATP6V0D1 SNX18 DNM3 RPL11 CADM1 RPL12 SMG7 TTC17 ZNF710 ZFP36L1 NIPSNAP2 SMNDC1 FAU KIN GABARAP SMAD1 MED4 MGST2 SRGAP3 FAM13B NDUFB1 ATP6V0C HMGB1 VPS29 SIGLEC5 SRSF2 BTF3 NSA2 RPS19BP1 TLR1 LPIN2 KDM4C PLXDC2 TSC22D2 UQCR11 CHPT1 KMT2C GRAMD1B TMEM14C UPK3A AIM2 JAK1 STXBP2 EIF4G3 ARL6IP5 ARPC4 GSK3B ARFIP1 MFF PSMB1 FCHO2 RPL26 SH3BP1 CDK6 PIK3R5 CPNE5 POLA1 TBC1D9 RPS27 NFIA MTDH CTSA PPARD SUB1 MED13L MPC2 CAMKMT GLUL DDX18 RPS19 SGMS1 MAN1A1 SSH1 PPP3R1 LRPAP1 PLCG2 CLK1 LDLRAD3 DRAP1 M6PR BNC2 RBIS P4HA1 PLAAT3 TNRC18 CTSL CMPK2 ROMO1 CD81 NIT2 ACTG1 WDR25 SLC3A2 MYO1E CHST11 MYL6 SERBP1 BRD4 LAPTM4B PPP2R5E VPS8 SAMTOR MCOLN1 TMEM50A RPL17 DDRGK1 TMEM131 CD52 RPS13 ADORA2B BCL2 NINJ1 MPEG1 CSF1R HTRA1 ATP5MF KANSL3 IL7R C1QC SNX5 DCTN2 PRKCH TET3 SERF2 CALCRL CDC42SE2 PRKN OS9 PSMD8 MYL12B TREML1 TMEM35B SLC9A9 RNASET2 CAMK1D TMEM131L CGGBP1 CYTIP TMSB10 SDCCAG8 S100A11 UBL3 MTHFD1L AOAH PLCL1 C1QTNF3 FMNL3 CTSZ KREMEN1 TPP2 GMPR2 SLC31A2 LPP GNAI2 AP2M1 CDH13 HNRNPA3 RCSD1 TRIR CPEB3 ARF6 MAP3K8 NPC2 DDOST MAGED2 TRIM38 SERPINF1 TANC1 RPS15A TMEM176A DYNLL1 POLR2J RPL8 CTSH NBAS PABPC1 TOP1MT STAC3 SSH2 MAP2 SMC3 CEP128 TTYH2 LAMTOR2 ZNF618 CEPT1 ZCCHC10 DPM3 RAPGEF2 NDUFS6 SNX22 PRKX ATP5MG TG P2RY13 KDM7A OAZ1
Column: ppat.1012168.s008.xlsx-Micro7-gene

Genes (1789): UCP2 RPL11 L3MBTL3 RPL35A CERK GXYLT1 ANO10 TBL1XR1 CYRIA NACA PKN2 PIK3CB PDE4A LPIN1 TEX14 YWHAZ PLEC JPT1 TIMP1 ATE1 TRANK1 CHMP4B SIRPA JADE2 KBTBD2 RPL14 CYTIP OLFML3 ATP11B LDLRAD3 ELP4 NUS1 ITGB1 UBTD2 COX7B PTPRCAP SPPL3 IL6R PI4KA FBXO42 EPC2 USP34 MS4A7 CCL5 RGS1 TCF7L2 RPL36 ADAM10 LPL SLC9A9 RSRP1 NCAM1 RAB30 FAM110A IGF2R NONO TXNDC11 RPL36AL ADSS2 STIM1 RPL37 PTP4A2 LAMTOR2 HSPH1 MCOLN2 EVL PPP6R3 TMSB10 SFSWAP IST1 FER PFN1 INPP5A TBC1D4 SLC31A2 MSRA SH3GLB1 ARID4B RAF1 MACO1 SUMF1 CCPG1 ITCH ARL8B SBNO1 RAB31 ANKRD17 SLC1A3 NOTCH1 OLR1 EHD1 SCARB2 AGFG1 TRAPPC5 SH2D3C INPP4A GZF1 CD180 PCMTD1 SP110 RNF38 SYNE3 ZNF217 HMGCS1 SEC14L1 PSTPIP2 AFTPH KMT5B CABLES1 GALNT9 MEGF9 MOB2 RGS19 EIF4G2 SEPTIN7 MCF2L SGK1 CNOT1 IQGAP2 ATRN LPAR6 LDLRAD4 IFRD1 FARS2 PSMB9 IL10RB TMEM131L MBD2 ELL2 FUBP1 ATP6V0A1 SEC31A KLHL15 RPS6KC1 MERTK RNF11 UBE2H PSME2 RPS15A PPFIA1 ARMC2 SFT2D1 PIKFYVE CD93 NDRG1 FDX1 SETD1B SMARCC1 CD200 MED26 RGS10 IFNGR1 RBL2 MTMR3 ICE1 OSBPL3 EEA1 TOP1 PDZD8 LAGE3 UBE2R2 EXOC4 FAM168B EMILIN2 MIS18BP1 HTR7 SUB1 MGST2 MAPK6 EREG LRRFIP1 DNAJB14 FIP1L1 PLEKHB2 AXL MCL1 PLA2G4A GLA DSTYK RPS6KB1 ARL4C HNRNPAB TANGO6 CDH23 WAC JARID2 KCNN3 TAGLN2 AGO4 UBXN1 NOL4L EDF1 RAD21 ARIH1 GIMAP7 ADORA2B LMBR1 HS6ST1 ST3GAL1 NT5DC1 GPR137B FAR1 RGS9 IRF8 ATP9B TCERG1 MCMBP RPIA ACAP2 SEC16A AATF OTUD1 RGS2 RAB32 GPHN RFX7 RIN2 MYOF TBL1X MAP2K3 SERPINF1 PLAGL2 OSTM1 SRGN SETD7 OAZ1 MDFIC SLC15A2 TXNRD1 ACLY SAP130 SOS2 ATP11A RPS9 KDM7A RUNX1 MAST3 KPNA1 SCAMP5 DRAP1 HINT1 KANSL1 UQCRQ TNS1 ASTN2 ATP6V0E1 TULP4 GNA12 FERMT3 MARCKS AP2A2 SS18 UBN1 LARP1 ACSL5 SPAST CDC42 PPP4R3B PLD4 EFCAB14 TOP2B FAU TRIP12 MAML1 SPECC1L EIF3L SULF2 MYO9A SMCHD1 PPM1B TRIO STRN TCEA1 NEDD9 MTUS1 CC2D2B UNC93B1 SPP1 ATP5ME JMY RNF111 SKAP2 SLC71A1 MAGT1 SUMO2 CAP1 SUSD6 MECP2 GUCY1A1 RNASET2 SMIM14 SENP6 TOMM6 EVI5 OGDH RASA2 TANC1 ANXA7 PIAS1 H1-10 STAG1 ASPH TNIP1 PTPN13 UBB POLR2L HGSNAT ACSL3 ZNF644 ZNF106 S100A4 CDK5RAP2 SELENOW NR1D2 ARHGAP4 TSC22D3 RUNX3 TRAPPC9 TOMM20 GPCPD1 ABHD17B HOOK3 PET100 CST3 PECAM1 ARHGAP15 RAB10 CMIP VPS54 CCDC69 FAM20B RNF144B SCAMP2 DERL1 AREL1 PLAAT4 PTEN SETD3 ANXA1 WNK1 RBM27 ARHGAP22 TMOD3 GMDS MFSD6 EIF3H NUMB STAG2 POU2F2 MRPL51 SNX24 CTSL HMOX1 PAG1 SYPL1 NBN PLEKHH2 SH3BGRL MNAT1 CSF1R WDFY1 TMEM231 PIK3R5 FBXO34 PXDC1 PSEN1 FKBP5 APC PARN HMGN3 ECPAS BRI3 HECTD1 SERPINB9 FAF1 STIM2 JAK1 SHOC2 NAGA SLC9A7 NCKAP5 RAB3GAP1 KLHL5 HERC3 STX11 SYNCRIP CLTC PLD1 SGTB TPST2 TNPO3 AFF4 GIMAP4 SNRNP70 ZNF277 ROCK1 RPL41 ILRUN RASSF5 NR4A2 PCYOX1 TNKS FANCC DDIT3 EIF4H RFC1 SUSD3 MAPK8 ITSN2 RUFY1 SERPINA1 SIGLEC11 TBK1 RASL10A MBOAT7 FLOT1 PIK3C2A PLD3 WDR26 ZRANB3 ZNF292 RPS27L CWF19L1 RAP1GAP2 VPS53 LRRC28 ILF3 INSYN2B NFIC IFI27 BIN2 KYNU USP48 CARMIL1 RIC1 RABGAP1L UQCRH FIS1 CALM1 PTK2B CAPN3 FAM110B FNDC3B WDFY3 PRDM2 EIF4A2 RAP1B SDK1 ARHGAP30 TET2 STRN3 BAZ1B KLF7 TASP1 TAX1BP1 AMFR NR2C2 MARK3 DOCK2 UBA52 RPL32 ITPRID2 LCOR KMO ASH1L GPR34 INKA1 EEF2K MCM3AP KRTCAP2 ZRANB1 ZNF638 CLEC2B GRB2 ZHX2 PUM2 SHLD2 DIAPH1 RNF169 ESRRG ARHGAP24 ZC3H18 CD302 IL10RA SEPTIN9 LCP1 RPS28 TSPAN14 SMARCA5 PLXDC2 ARMC8 LTC4S TPP2 FAM13B PPP2R5A LAT2 BHLHE41 HBS1L TCF4 APAF1 HEXB AGO2 FOXN3 MSN LDHA SUN2 ZNF407 TMEM248 CPPED1 MRPS23 RAB11FIP5 TIMP2 RC3H1 PALD1 LARP4 ATP5MC2 ALDH3B1 RPTOR FAM89A GPD2 TLR4 NDUFC1 DYRK1A RPL7A GAS7 NRROS FDFT1 RPS10 UBAP2L KLF13 TSPO CNOT11 PGM5 COXFA4 WWC2 TM9SF4 CARD16 LPP ZFAND6 SSR4 INTS6L KDM3A PRIM2 XPO4 CDYL2 SLC11A2 HSPE1 SF3B2 PPHLN1 ALPK1 ZFR TNFRSF21 EAF2 DCAF1 BAZ1A BICD2 RCOR1 MTSS2 CITED2 WASF2 MACROH2A1 LRMDA SIK3 PKNOX1 GPR107 HSBP1 IPO7 KLF12 ACSL4 RAB3GAP2 CAPZA1 PYCARD FOXO3 TCF20 TM6SF1 RTN3 CPEB4 IRS2 CYSLTR1 PTPRM LEPROT UBE2K IREB2 HBEGF SUZ12 LIN54 KLF6 PDE8A SLC43A2 ZDHHC20 TRAF3 HSPA1A NCOA3 MPZL1 SYNDIG1 RPL31 EEF1G CTCF VTA1 MIDEAS FYN ATP2B4 EIF4G3 PDIA3 NDUFB2 EIF3A FOS ST8SIA4 AIF1 PDE8B GAPVD1 SNAP23 PIP5K1C ATXN3 RPS5 SMG7 AKT3 ASTN1 EIF3F USP4 COX6B1 GIMAP1 TTC28 IL18 MED1 ATP5F1D ABI3 KIAA0232 KIF5B NCF1 UBL5 MAP1LC3A HSPA8 XBP1 SASH3 TNFRSF14 XIAP HDAC9 XRN2 KCNMA1 PCNT JMJD1C PPM1L IKZF1 RPS25 GCH1 CRCP NCOR2 SLC30A9 GTF2I CCNT2 COG3 SMN1 COPG2 XRCC4 NECTIN2 FAM168A IFT54 RIPOR2 RIPK1 FNIP1 MTMR14 DOCK9 MAP2K2 FTH1 LRRFIP2 MCM9 PIP4K2A SNRK CHD8 RPA2 CREBRF UBP1 IRF1 PHF3 RPL28 ZBTB1 ADA KDM2B SOBP CD81 SIK1 HPS3 RALGAPA1 CTDSPL2 GPX4 LGMN DNM3 YTHDF3 SYNJ1 ABI1 RBPMS SLC45A4 EEF1B2 KIAA0513 WDR20 SMURF2 FRY SESTD1 UQCR11 ASXL2 ETF1 MDH1 SLC25A5 SH3KBP1 TXNDC16 MNDA EML6 GRK3 KANSL3 USP8 SLC44A2 PPP2R1A CYTH1 GMCL1 FAM135A RPL27 PCED1B FRS2 RPL23 NOD2 DNASE2 PRCP PTPRE HDLBP CNPY3 RALGAPB USP3 UBE3A NOTCH2 AHCTF1 FRMD4B D2HGDH CAPRIN1 TMEM164 ATG7 AGPAT3 UBC FRYL ZBTB11 PPIP5K2 TPR KAT6A ELF4 IL21R ARL6IP5 KCTD12 BLTP3B SCN1B ANTXR2 CSNK1G3 MYDGF TLR9 ADD1 TBC1D23 TBC1D15 BTBD9 ADIPOR2 NR3C1 DMXL1 CCDC50 CACNA1A CDK19 CYLD RAD23B RPS17 PDE3B HPCAL1 HSP90AB1 MTF1 EFR3A ALOX5AP TM9SF3 HECA ATP8B4 DNAJC3 RB1CC1 UBAP2 PPP1R12A HCK LMAN2 SLC16A7 CYFIP2 DNM1 TIAM1 ST3GAL5 YME1L1 GSK3B ZBTB44 HMBOX1 REST VPS8 DAB2 H2AZ1 GABPA TAF10 ADAM28 CHD7 ARID2 SNX10 VCL ENO1 DUSP1 SPECC1 TAF1D WIPF1 MAPKAP1 RADX IDS IRAK3 PAXBP1 ATP6V0B FKBP1A BNC2 TLN1 IFI27L2 OPA1 MTOR SESN3 PTBP3 CPD RAD51B BTRC TLE3 FCHSD2 CAPN7 MARK2 MED15 ATOSA FEZ2 AP1G1 WDR7 ANKRD44 TAOK1 CCSER2 SAMD4A TPT1 RNASEH2B PDS5B CDC14B HSP90AA1 TASOR2 ADAP2 BROX RPL18 MATR3 MAN1A1 STK40 TPM3 RPS29 CD300C SLC38A1 GABRG3 SPATS2L UVRAG RAB8B TRMT112 ZBTB7A MVB12B SLC9A8 STT3B SPOPL AMBRA1 AZIN1 ASAP1 ARFGEF1 ALCAM KIF13A FBXL17 BANP PPP6R2 GRAMD1B PPIB YWHAH ST3GAL6 ATP2B1 AFG2A LTA4H PPP1R15A SREBF2 ARIH2 GPSM3 SFI1 KCNQ3 NFE2L1 ALDOA RSF1 PHC2 MDM2 AP3B1 NUDT4 MIDN HNRNPUL2 CTTNBP2 SMC6 INO80 RAB20 LYST IPO5 SLC25A24 STOM ZNF148 PNPLA8 PAN3 RPL6 SSR2 USP10 ZFP36L1 NBDY NUP153 GUCY1B1 ARF5 SETBP1 RALA RECK SNTB1 ZFX LPAR5 AKR1A1 NAP1L1 SLC39A10 MYO1E DDX21 NUCKS1 CX3CR1 GAPDH CRK XPO6 MOB1A FMNL3 SNX27 ARFGEF2 SLCO2B1 SIPA1L1 LARGE1 GAB3 IFNAR2 SLC24A3 BAZ2A KDM5A RPS4X FBXO33 DCP2 ADK KPNA3 FOXP1 PHTF2 SLC5A10 INO80D TM9SF2 KCNQ1 FAM53B ELL HNRNPC EIF4A1 GATAD2A PDLIM5 PPP2R5C NF1 MAML3 R3HDM1 FBXW7 PHIP FTL RNF24 MAPKAPK2 ERBIN WWP2 PLEKHG1 CHMP2B EPRS1 EMP3 CD48 THBD CPED1 PRR7 ITGAM SETD2 SNRPB TBC1D14 SUCO EIF4E3 ZFC3H1 RAPGEF1 SAFB ELF2 RNF149 C1QB PTTG1IP RHOQ ZCWPW1 FNBP1L NUP210 ARCN1 CHD4 AHR UQCRC1 RPL24 GMFG PLCB1 LY86 SLC25A13 SCAF11 MED13L BCL2L13 IGSF6 ABHD2 CD74 TSPAN4 TLR2 SIPA1L3 PDE4D ARHGEF18 SBF2 ST6GALNAC3 ATP6AP2 SLC20A1 CNTLN BAX RPSA TSPAN3 NUP98 RPL35 HIPK2 CACNB4 HIPK1 MAP2K4 APOBR HMGN2 MAP1LC3B AZIN2 RPS7 CERT1 YPEL3 SAT1 RAB11FIP1 ARRDC3 KLHL2 SLC25A26 NAA25 CAMP MTMR6 SMAP2 PAPOLA THEMIS2 DNAJC5 CHST11 PRKCE H2AJ IDH1 URI1 GAB1 TKT KAT2B TNF UBA6 SARAF TMCC1 EIF2A VPS37B FBXW11 C1QA KPNA4 VAMP5 MN1 UBAP1 CDH13 SASH1 TMEM176B SWAP70 CD300H INPP4B TRIM44 SPPL2A MED14 ASCC3 AUTS2 RPL34 PPP4R2 STX12 PHF21A KDM6A USP12 HNRNPR HIVEP1 MBNL3 LONRF1 EIF3B DPYD SNX29 LNPEP RELT RUNX2 MRC1 SH3BP5 ASB3 POLR2A R3HCC1L TAL1 OGFRL1 DIAPH2 PIK3C3 IFI30 CD14 ADAR SNX30 LYN SCML4 CCL3 ENTPD4 MAGED2 CNOT10 CREB3L2 CREM DDHD2 UHMK1 JUND SMAD2 SFMBT2 GOLIM4 ZNF654 RPS16 PHLPP1 RAB7A PTPRJ CD300E PMEPA1 CEP192 ATG3 SERP1 NAA20 GANC PITPNC1 STK10 USP42 PMP22 TRIM36 EHBP1L1 BRD1 VKORC1L1 ZMYM5 TCOF1 P2RY13 OSBPL2 ADD3 NDUFA3 STK38L YWHAG MGAT5 TRIR KLF3 TPI1 PSMD1 NDUFS7 TACC1 BIN1 SLAIN2 TGFB1 CUL2 FMN1 ZFP36L2 RPLP0 SPATA6 NAA15 TRERF1 OST4 RIN3 RALB AKNA COPS9 COP1 MAP3K8 ZYX FAM91A1 AGTPBP1 NFKB1 DNAJA1 PIK3CG CPVL GTF2E2 LHFPL2 PARP8 NFKBIZ PHF20L1 SERF2 TXNIP KMT2E NAMPT CSTB DDX42 OTULINL ZNF516 PBX3 SLC12A6 CAMK2D RAB1A ANO6 TBC1D1 PSME4 PSMA1 RALY ARHGAP10 MEF2D SLC25A3 IFIT1 MX1 NEK6 KSR1 IL4R NDUFS8 QRICH1 CD58 KMT2C KLC1 RSU1 ULK2 NT5C2 IFITM10 LRP1 PRRC2C HMOX2 FAM13A CLCN6 CTNNA1 ZC3H7A P2RX4 CAMK1D FGR LBR NFX1 TRIP11 ATP1B3 BTF3 KIDINS220 TMED5 PABPC1 SLC25A37 CCL4L1 TRAPPC8 BICRA MBP PPP4R3A CSNK1G1 LIMD2 EP400 C1QC SOS1 AP1B1 RASGEF1C FNDC3A SH2B3 PRKACB JUN ITGAX LTN1 ERN1 PTPN9 ARID1B CORO1C SGMS1 MAP3K1 PSMB1 PPP2R5E SLC49A4 SLX4IP HAVCR2 UBE2E2 CLIC5 CNIH4 SORL1 SNX13 GLUL SENP2 DSTN R3HDM2 PARK7 SSH1 PLA2R1 FCHO2 NASP MLKL NOCT CD63 ATAD2B SLCO3A1 NUPR1 NUP214 ARHGEF7 SH3RF3 QTMAN PARP4 CCR1 TBC1D22A TNS3 MED12L BIRC6 RPL3 CLCN3 ETV5 CPEB2 VSIR CDK12 APOE REV3L RNF19B TESK2 GSTP1 PPP1R12B MYO18A LARP4B GNG2 RARRES2 LRP11 S100P NDEL1 ARFGAP3 PUM1 ESCO1 PARVB ANKRD11 BATF3 ARFIP1 SCAF4 SMG6 CAMKK2 WDR83OS LRCH1 OSBPL8 USP32 TMBIM6 NLK PLBD1 RNGTT CHKA UMAD1 CDKAL1 SRPK2 TRPS1 KLF11 ITM2C NACC2 RP2 TNFAIP2 MYCBP2 DYNC1H1 TMED9 PPP1CB ABCC4 WDR37 HECTD4 TREML1 MYO1G PTPRC EIF4G1 RNF19A NAV3 IFI6 DDOST KIF13B PLEKHO2 PSPC1 GALNT3 VIM NFYC GALNT11 PANK3 TFPI CD53 RNASEK MAP3K9 SCMH1 GGNBP2 NUFIP2 PNISR PPM1A SERTAD2 CBX6 CFD UGGT1 TDRD3 PPP3CA PDS5A MED27 NCOA2 PXK MICU1 PRR5L BACH1 PAFAH1B1 RGL1 SLC39A11 DEPTOR EGLN1 KDM2A NCOA6 ACTR2 NOP58 AIM2 HK1 HIVEP2 ITGA4 KPNB1 DPY19L1 ATP6V1H MTREX BTLA CLMN HEG1 TMEM59 B2M EIF1 MBNL1 LIMD1 ZZEF1 PTAFR ATXN2 PACSIN2 SLC12A7 RER1 SIK2 TRAF3IP3 TAF3 BLNK ITM2B PDPK1 CREBBP P2RY8 TTC13 BMPR1A DENND3 GDAP2 PPM1H PSMB5 ZDHHC14 DPP7 COMMD6 STAC3 JAZF1 TMEM245 ISG20 TIPE3 GNG7 RPS21 GNAI2 PLK2 RNASE4 SH3BGRL3 ERCC6 BZW2 VCAN JDP2 FBXL3 IQSEC1 BRK1 CUX1 C3AR1 HEXA PCNX4 KLHL18 RPL22 ANXA11 HTRA1 KCTD20 SORT1 RYBP CREG1 NME2 TMEM165 JUNB CORO1B SLC2A13 RPS27 USP36 EP300 ZSWIM4 SLC8A1 PRKAG2 PNRC1 LARS1 TP53BP2 RPL37A ENOX2 S100A11 CHP1 CSNK1A1 MINDY3 CYP27A1 SAMTOR OXR1 FYB1 DAPK1 STAU1 SERINC1 CTBP2 PREP UBE2G1 CRIP1 RPS12 CD44 SNX14 SVBP ABCE1 CHST15 PITPNB LPIN2 TAOK3 VAV1 NBAS FUCA1 GRAMD4 MBOAT1 CTNNBL1 HES4 SNX18 SLC6A6 TBC1D5 P2RY12 HSD17B11 AFF1 H2AC6 RESF1 ANKRD33B KLHL24 TOMM7 HRH1 BBX CUL3 SCFD2 CCDC88C SLC25A4 VPS4B KCNK13 TRIM33 NBR1 VPS36 CLINT1 SEC24B SMC5 FOXK1 ARB2A ITGAL VMO1 PSMB7 HNRNPUL1 RPS19 SLC36A4 NECAP2 MTSS1 UBR3 ITGB5 ZNF318 DOCK4 DHRS7B PPP1R2 UBQLN1 TCF12 PTPN2 CD55 ATAD1 RPS19BP1 HNRNPD CDC73 DRAM2 IL13RA1 NDUFB4 MXD4 EZH1 SOCS6 RASSF3 ATP5F1E VPS13B CCDC82 MOSMO RAP1GDS1 LAP3 SEMA4A NINJ2 CNOT6L WAPL DLG1 RAB2A CS IQGAP1 HS2ST1 BTAF1 DOCK5 ANKFY1 FGFR1 SUCNR1 XYLT1 SLC71A2 SF3B5 DNAJC13 SAFB2 FBXW4 DUSP5 ARPC1B DLD AKR1B1 WIPF2 LMTK2 NAV1 ATP6V1E1 ZEB2 SMC1A KDM4C VPS41 ZNFX1 ISG15 FAM149A PTX3 CD163 RNF13 B3GLCT TRAPPC10 EPB41L2 RHOB PDSS2 PLD5 LAMTOR4 CD52 KLF2 XPO1 DOT1L SLC2A5 SMDT1 RPL10 ITPK1 USP7 CLIP1 TBX19 IPO8 RPS15 TCIRG1 SH2B2 SIGLEC14 RPL5 DEDD2 C3 TMEM170B CORO1A TMSB4X PLEKHM3 SLC25A33 ABCC1 UBR4 ERICH1 PIEZO1 AHNAK TNFRSF1B VPS35 IVNS1ABP MVB12A FRMD4A SIPA1L2 BCL2L11 LPGAT1 HIVEP3 TLN2 PTPN11 REPS1 MKNK1 EDA EEF2 CSTA DOCK11 BST2 FOXK2 SNRNP200 GBF1 ATP5MJ DDX10 MCU TYROBP RUBCNL BTG1 STAM2 JTB PFDN5 LILRA1 GNB1 LSS ESYT2 IPMK TBXAS1 SAR1A NVL PAK2 ATL3 FOXN2 MTPN ACTR3 EEF1D CALCRL HCST HNRNPU TLK2 APPBP2 ELOVL5 ARHGAP32 WDR47 RIOK3 TTC7A KCNAB2 UBR5 DDHD1 ATP9A WDR70 SPAG9 NPC2 FOXJ3 RPS2 PRKCH RPS26 METTL9 PIK3AP1 CYTH4 FAM120B RPL13A SCFD1 PDCD11 TMLHE GSE1 MEF2C DYM GALNT7 NINJ1 UBE2G2 RRBP1 MSL2 CSNK2A1 CDC42SE2 SIAH1 EHBP1 PELI2 SPEN PLAC8 SLC10A7 PMAIP1 USP16 LILRA3 TMCC3 GAS6 TREM2 OXSR1 NAA50 TOB1 BCL2 RABGAP1 ATF6 RBX1 YPEL2 UTY RAB6A SND1 ZFAND3 LRPPRC FCGR1A DGCR2 KDM1A IPO9 NME3 GPX1 CAPN2 UBE3C ARPC3 PRKCB GLIPR1 CLTA MTMR10 SLC17A5 TMEM50A AQR JOSD1 DYNC1LI1 SELPLG NFKBIA CTNNB1 EPSTI1 DEK DENND1A RPL19 NFATC2 COMMD10 SWT1 MAF ADGRE2 DBI CDKN1A
Column: ppat.1012168.s008.xlsx-Macro-6-gene

Genes (1530): UNC13B CLEC7A RPA2 SLC38A1 CCND3 ERC1 SIN3A PPM1L LAMP1 EIF2AK4 CAPN3 ZFYVE16 IDO1 RPS8 PHACTR1 SMIM14 HGSNAT ASCC1 MITF ATP6AP2 MGST2 HEXA BORCS5 ADGRG1 CITED2 BAX VPS41 SATB1 POLA1 CUX1 SEL1L FOXN2 SVBP BATF3 MBNL1 AUTS2 SAMD4B IGF1 CALCRL TCAIM PARD3 GALK2 LYVE1 LITAF GALNT10 DIDO1 TCF25 TMOD3 OSBPL8 SUSD1 NT5DC1 ESRRG NABP1 SNX3 KAT2B BAZ2B ATP6AP1 RAPH1 RHOB CBFA2T3 EPSTI1 BCL2L11 METTL16 CIMAP1B GLCE PTGES3 RAP1GDS1 TALDO1 TBC1D9 MEF2D ABL2 USP34 RALA BCL2A1 MBNL2 CMIP COA1 THOC1 CAMK1D TTC7A HDAC9 SLC25A13 GUCY1A1 GSE1 PSMB1 LARP4 RAB11FIP1 LTC4S SLX4IP RGS12 TPST1 LY75 UBB CIRBP P2RX7 EDEM1 YPEL3 INPP5F SNAP23 HMOX2 ITGA4 RNF138 BTBD9 HNRNPLL CLTA MIB1 MXD4 IFI27 DYRK1A ARHGEF10L MICU1 ZSWIM6 STRN GAS7 PPM1H TNFRSF1B AHNAK PLD3 TBC1D8 AOAH VDAC2 AUH FRS2 ATP5MG ZNF654 FLI1 ZZEF1 ERN1 MYL12B ADORA2B ILRUN ACSS2 KYNU RPL35 CCNT2 ATP9B RPLP2 CHCHD3 VCP RAB3GAP1 KDM1A BAZ1B ST3GAL1 IPO11 RAPGEF1 GBF1 ITSN2 KIZ TIMP2 FSCN1 MTDH ACP3 MTSS1 STT3B BCL6 TCF4 TRIP11 BTRC TBC1D2B NAP1L4 ARHGAP26 EHBP1 TET2 QKI DCP1A D2HGDH LDAH MTCL2 PARN ABI3 ADA2 SRSF2 MB21D2 STOM RPS4Y1 CYTH1 AGAP1 OAZ1 S100A4 ALOX5 ARHGAP35 PLA2R1 RIC1 SNX9 ADGRG6 TBL1X TRERF1 P2RY8 RPTOR GIMAP7 DOCK4 VPS13B TNFAIP3 SDC2 ULK4 FBXL17 PANX1 PARP14 HS2ST1 BRI3 CD37 EXOC6B ITGAL PALD1 B2M ZDHHC14 WFS1 PDE8A RPL37A ATP6V0A1 RFTN1 AZIN2 JMY CNTLN ATF4 MICOS10 LAMTOR4 IFNAR2 ARHGAP32 ALDH1A1 PTAFR UNC93B1 CEP170 AZIN1 RBM47 EXOC6 TOX NDUFB2 CERS6 ZC3H7A YWHAG RABGAP1L SMAD2 GIMAP1 ANP32E PCF11 EEA1 HPS3 NFX1 SERP1 NAGA U2SURP CFD MAML3 MEF2A CARMIL1 SSH2 JAZF1 SESN3 OXSR1 NBR1 HTRA1 SLC30A9 WDFY4 PANK3 GALC CD55 WDFY3 MNAT1 ARF1 MNDA LYZ ASTN1 EPS15 SEPTIN6 NDEL1 YWHAZ EFCAB14 SNX4 HSPA1A TPM4 ZMYND11 UBAP2L COMMD1 ARHGAP5 NUP214 CPEB4 SERPINB9 PRDM1 KIAA0825 JARID2 HIP1 FOS HIVEP1 FBXW4 MCU TNPO1 PLEKHH2 DRAM2 UBE2G1 HSPBAP1 ST7 SLC18B1 CENPC ARL5B RGS10 APOC1 RASGRP3 BNIP3L QRICH1 ERI1 SIGLEC11 TMEM51 FNDC3B PPARD NME3 SIK3 AIM2 ITPR1 TMEM117 OSTF1 HNRNPH3 MPHOSPH8 GPR65 KLF11 DPYSL2 SMAD3 DIP2A POLR2B HSPH1 ATXN7L1 COPG2 RIPK2 PILRA FARS2 LPXN PAM PYCARD WWP1 IMMP2L PTPN2 F13A1 NEDD8 BMP2K EIF3F RESF1 ARGLU1 GARNL3 SHPRH ITM2C TAF1D AEBP2 NAGK ST3GAL3 CDK19 PTBP3 ZFX EVL RUNX1 CD302 CD4 ARB2A CLIC4 TMLHE ATRN FOSL2 RBMX DDOST RGS19 IQGAP2 STAM2 RPS24 ACBD6 KLF10 GZF1 PSMB7 RPL36AL SOCS5 GPX4 GNB4 FEZ2 CNN2 FBXW7 KCNAB2 HPGDS DAB2 SPAG9 MGAT4A MAML2 MPPE1 UBAP1 ZNF618 CASS4 ASXL1 CAMKK2 FIG4 RHEB BTAF1 SOS2 NAA25 HNRNPL TP53BP2 PTGER4 RASAL2 C3 NAA20 ALPK1 OLA1 IDH1 PADI2 RPL37 CCDC7 TMEM156 TLK2 CLEC1A EMP3 NDFIP1 RNASET2 DAPK1 SMG7 MAP2K6 UBE2V2 METTL15 PECAM1 BBS9 HNRNPU MED12L GPR183 PFDN2 BIN2 RPS19BP1 SIL1 SIRT1 SESN1 RNF217 CEBPA REV1 FAM149A PAK1 GMFG GPX1 NSMAF PIK3C3 HINT1 ARSG CHRDL1 FNDC3A FMNL1 FRMD4B LIMS1 ATP6V0E1 MTUS1 SUSD3 ARL6IP5 ZNF532 BRK1 ERICH1 STK10 STARD13 PIK3C2A AKAP11 BOD1L1 SLC15A2 FN1 REV3L ARL8B ANAPC10 TGFBR2 KDM3A TBL1XR1 NUS1 MICU3 RUFY1 CCDC88A BCOR STK38L TPT1 ELL HACD2 DDX46 PER3 SH3BP5 BABAM2 ABI2 MAP4K3 SSR4 ARPC1B SELPLG TASOR2 LYN SSB FBXO11 RHBDF2 IRF2BP2 DPYD ACTB CPED1 ARPC2 C1QA CTDSPL2 ITM2B SCFD2 PANK2 IPO7 U2AF1 TMEM231 FRMD4A GABARAPL2 ARHGAP31 PLAUR P2RX1 CSPP1 MDN1 HS3ST1 VPS13A FMN1 TMCC1 EVI2A FKBP1A LMBR1 EMILIN2 XPO7 ARHGAP18 FARP2 ARPC3 INKA1 MYCBP2 LPP GAK FAM120B CCDC91 CYTH4 GNB2 TNFSF13 CD84 RPL23 CCL3 SLC9A9 HMGN1 LIMA1 S100A9 UBXN1 DNAJC3 UVRAG FANCC RPS14 CBX6 RNF213 SRSF11 ATF7 HNRNPC FAM110A XPO1 PTPN22 SLC25A5 TMCC3 GLIPR2 ASAP2 NBAS FAF1 RPS7 IFRD1 SLC25A37 ARID2 CORO1A SUFU IMPDH2 NDUFB4 KIDINS220 TSPAN33 SSR2 SYNCRIP GPSM3 STIM1 NDUFC2 MSR1 SCAF4 UQCR11 CREB5 LST1 IRS2 TBC1D4 WWOX PDE7B GALM DCAF1 SLC11A2 APC IRAG2 C1QB PNN CEP120 RPL31 RALGAPA1 QSER1 NEK6 PDSS2 PTK2 AHCTF1 RPS13 ADAM28 VPS35L SMARCC1 ZNF609 TBC1D23 LARP1 TSPAN14 MPEG1 HECTD1 SEC61B SHTN1 SUSD6 KLF7 SLC10A7 GNPTAB LGALS3 IPO8 NAA15 UHMK1 ATP6V1A GALNT2 REEP3 JPT1 PLCB1 MGST3 RASL10A GPR155 CBFB ITPKB NEDD4L SLC44A1 PARK7 IPO5 SUMF1 CAPRIN1 CUL1 PLXDC2 EPB41L2 OSCAR SYNJ1 NR4A1 MIDEAS MIS18BP1 NFKBIZ SPPL3 DNMT3A ZNF106 STX16 PRKX CBFA2T2 DNM3 SLC25A4 EIF3G LONRF3 TBC1D15 AHI1 MAPKAP1 ADD1 CDC73 TCOF1 ABCA1 DCTN4 MAP2 DEPDC5 LIMD1 ANKRD44 CXCL8 RAB3GAP2 MTPN ARMH3 PXK NLK ARHGAP6 MCPH1 CD81 JUND EIF1 INO80 SLC2A13 RYBP FOXP1 CWC27 MKLN1 RUFY3 PCYT1A YPEL2 STXBP6 FUCA1 THADA DGKD FPR3 INTS6L ZDHHC17 ARHGAP4 ATF1 CD47 SPATA6 OPHN1 SUZ12 PARP12 CCL5 DHX15 UST AFF3 COX7B AKIRIN2 PSME1 NUBPL ANO6 PEAK1 RNF111 MCF2L PLEKHG2 HSPA8 RASGEF1C P2RY12 SEC11A USP48 TRANK1 GPR34 GAPDH MILR1 KMT2C CDH13 GOLGB1 SRSF9 ST6GALNAC3 GPD2 ELP4 PCED1B TANK HACD4 CARD19 SRP14 CYP27A1 PPM1B RPL39 MYO18A SERINC5 GAB1 SIPA1L3 ECPAS MIPEP LDLRAD3 ARHGAP12 ESCO1 P2RX4 ETV6 NCOA7 RPS27A MDFIC SLC37A2 LSP1 HEATR5A GAS6 CD58 BID SCMH1 STIMATE TRIM44 CSGALNACT2 CCNK KDM5A LDB2 XYLT1 CDKAL1 PKM EVI5 SLF2 KLHL13 TPD52 FGL2 KANSL3 TPI1 TNS1 STAB1 WRN GPALPP1 SRGAP3 TBC1D5 RPS6KA1 CADM1 RAB8B NR2C2 SMAP1 CPEB2 ZNF516 EIF2B3 CREG1 AGFG1 CD14 MALT1 FNBP1 RAP1A TASOR RGL1 MAST2 GOLIM4 PAPSS2 RAB5A ADD3 ATP10A ATP5PF RHBDD1 SRBD1 VKORC1L1 PIKFYVE INO80D CPVL MS4A7 CST3 ATXN1 EPB41L3 TMBIM4 AFG1L HDLBP ITGA6 DTNB MAP2K2 STX11 UBAP2 PLXND1 ZNF704 HAVCR2 EIF3L GNAI2 LAPTM5 PPP3CA PTPN11 USP37 MYO5A SON TPK1 TGFBI CFL1 ST7L CTTNBP2NL ARFGAP3 ATP11B DENND1B DOCK7 NRP1 PRKACB MTHFD1L CLEC5A XRCC4 ACTN1 VTI1A AVL9 CSTB SREBF2 S100A11 TRAF3IP3 ITPRID2 RER1 UBE2E2 NCAM1 ZHX3 TRAF3 GAB2 DOCK8 GRK3 KIF13A DAP SPCS2 CUX2 EXOC4 TMEM50A NAP1L1 SIK2 BCAR3 HPCAL1 PRIM2 PHIP HSP90AA1 USP10 ICA1 IFI6 IRAK2 AGO2 DDIT3 BTG2 SMDT1 IQSEC1 IQGAP1 DGLUCY PIK3CG RNF169 ARRDC3 BLOC1S6 DYNLRB1 EDA VDAC1 MECP2 YME1L1 ZNF217 MSH3 TESK2 TSC22D3 CORO1C EEF2K PTPN6 SELENOW HIBADH MBNL3 SELENOP PTK2B VPS53 YTHDF3 CEP112 SETDB2 ODC1 RPL29 NFKB1 LRRFIP2 JTB KLF2 TLR2 SAT1 PPIP5K2 ATG10 TIAM1 CREB3L2 SUB1 YWHAH TXNDC11 ST3GAL6 CHST15 TANGO6 POMP PSMA7 DOCK2 CCR1 POR ASPH MYDGF DMXL1 DST KIF1B WIPF2 GALNT7 TRIM24 C1QC IRF9 ATP2B1 MYOF CD83 TGFB1 CDKN1A CD63 HNMT ACTR3B CCDC6 ATP5F1E ATP5F1D SNRNP70 NPEPPS MBP UHRF2 LAT2 ARID1B DYNLL1 R3HDM1 CYSLTR1 IDS RNF145 ATP5MJ ESR1 TMEM131 GPHN CEPT1 CDC42 CCSER1 CPPED1 GSN ATXN3 BLTP3B SNRNP200 ETV3 DDX10 RAB31 HRH1 AMBRA1 SCAMP2 SOCS6 ATP6V0B GANC TM6SF1 HSP90AB1 B3GNT2 ZFHX3 TPST2 ARFIP1 UQCRH RABGAP1 CD74 SLC1A3 OGDH GLCCI1 DENND1A PKN1 TCERG1 ALDH2 CSNK1G3 TCIRG1 PSENEN RPS9 RSRP1 TFCP2 UBASH3B PPP1R12B SYTL3 ACSL1 METRNL RHOG SAMTOR SLC71A2 CHM SPIN1 ZFP90 MED14 LMAN2 PIK3AP1 FUBP3 YPEL5 E2F3 CNOT1 HIVEP2 MKNK1 TMEM131L FBL SYNE3 MTR MGMT ZRANB3 NFIC ITGAV SPI1 GNA13 TET3 VWA8 PLAC8 NOP53 PSD3 UBL5 ARL4C BANK1 PAQR8 TSPO ARL6IP4 ETS2 ABCC1 AKAP13 SLC11A1 LPGAT1 FAM135A UGGT1 PTTG1IP RLIM SKIC3 BASP1 CARD16 SPPL2A NBN RNF125 ABCA6 PARP8 MAGED2 PDLIM5 INSR CYLD CEBPB LDLRAD4 ARHGEF12 HTT PACSIN2 NAIP LIMD2 LRMDA ATOSA HMGN3 SERPINF1 NAA50 UMAD1 ADGRE2 PRR13 PLEKHB2 PTPN1 DDIT4 TM9SF3 WDR26 UBXN4 P2RY13 MRTFB LGMN ATP6V0C NMD3 MTMR14 MBOAT7 CCND1 SOAT1 TRAPPC8 PARM1 RHOQ GCNT2 PIGN ADIPOR2 UEVLD TCF20 REL CIITA SPOPL IKBKB WWP2 HERC1 METTL9 RUBCNL NDUFB9 ALCAM LARGE1 RHOBTB3 LRPPRC FDFT1 SDK1 GSTP1 TACC1 FMNL3 RBM27 CEBPD MCM9 INPP5A CDC14A CAPZB PSME2 CPM ZNF518A STAU1 STARD9 RASA2 GRAMD4 ANKH PMEPA1 NEMF EDF1 CCAR1 CCSER2 CTNNA1 PIK3CD PAN3 DOP1B ANTXR2 SERINC1 IL15 ADCY7 R3HDM2 PPIA GRAMD1B DNAJA1 ARID5B GBE1 DNAJB6 IFNGR1 SRSF10 PPM1E ARHGAP24 ITGA9 RARRES2 BHLHE41 USP12 OLR1 PBX1 CACUL1 TLR4 ASAP1 DPP7 PRNP JUN VAMP5 KCNQ3 TANC1 FCGR2A GIMAP4 ABCC4 PRPF38B RSU1 IFI16 COLEC12 EEF2 H2AZ1 PLD5 DIAPH2 CD44 PSMB8 TOP2B WDR44 TTC3 CD53 SETD3 MYO9A PNPLA8 POLD3 SKP1 BSG FNIP2 CDK12 RPS15A SEC62 MPZL1 RREB1 OPA1 ADAM19 SZRD1 FLT3 RAB20 DHRS3 IL13RA1 TMED9 EHD4 NLRP1 TBC1D22A NBEAL1 ELMO1 IL18 SORL1 SNX30 LRBA MOB3B SPRED2 RPS26 SKAP2 EFHD2 PABPC1 MDM4 DNM1 TMBIM6 TLN2 CRADD NLRP3 TMEM176B IGSF6 STXBP3 TNFSF4 NR1D2 PRKN CMKLR1 SMURF2 PTPRE RELB CPQ NFKBID BST2 AGO4 GALNT11 AGTPBP1 DISC1 WDR20 RPL23A DDX21 HMBOX1 TXNIP CAMSAP2 SEPTIN11 PBX3 LONP2 WDR47 HMOX1 VEZT ELL2 AKR1A1 ATP13A3 PRMT3 SYNDIG1 BCAT1 SESTD1 SNX5 CDK14 JAML FNBP4 RPS11 SARAF RBPJ SLC16A7 RASGEF1B RGL2 NUFIP1 SNX29 ANXA1 MROH1 SCML4 TDRD3 BLVRA MX1 RPL27A EEIG2 GPR107 SND1 FAM13B IREB2 PHKB CD52 ASTN2 CD163L1 FHIT PDE7A CHD4 ZC3H12C GLIPR1 ENO1 SEMA4D CHKA TCF12 PSMB9 NR4A3 SPP1 ZRANB1 MSL2 KCNQ1 PIP4K2A RIN3 GNA12 CX3CR1 DERA SPECC1L UBR4 DDX39A PAG1 H2AC6 RNASEK USO1 MOB1B CYBRD1 FNIP1 CD48 KLF6 TRPM2 SLC25A26 GSK3B KANSL1L HSPA9 NASP SRPK2 HTR7 ACTG1 CLOCK CDC14B MAPK8 H1-10 ARHGEF11 RPL4 NUP153 CD200R1 COP1 HPS1 MCUB ARHGAP15 YBX3 LY86 PHC2 ATE1 NOTCH2 NRP2 MAP3K14 TRPS1 ARL15 HECTD4 ZNF451 TOP1MT BIN1 RAD21 UBC NINJ1 RPLP1 SMN1 DOCK10 LAPTM4A OSBPL9 RHOH TEX2 DNAJC10 TLR9 ZHX2 SFT2D1 RBPMS PNISR PIK3CB SNX1 NAV1 DYNC2H1 TMEM170B NPM1 TNPO3 HNRNPR CD36 OST4 USP36 ATF2 CHD1L KLF4 LHFPL2 APOE FAM89A OTULINL HYCC1 INSIG1 ARHGEF7 SLC9A8 FOXO3 NBDY TNFRSF11A ATG3 S100A8 MYL12A ARHGAP10 IFI30 ZBTB10 DPY19L1 RBX1 VMO1 MDH1 AFG2A SCN1B CCL4L1 TMEM59 LPAR5 LUZP1 GLTP SLC17A5 TAOK3 TMT1A TEC TKT ERGIC1 PTMS AP3B1 APLP2 CWC15 SFSWAP XPO6 PGM5 ADK GXYLT1 AHR AKAP7 ITSN1 GABPA GNAQ CAMP DBI SH3BGRL3 SYPL1 TANC2 CCNL1 GASK1B SEMA4A CEP83 NINJ2 C9orf72 PPP2R5A ETF1 DNAJC13 MXI1 TPCN1 N4BP2 ZNF438 TREML1 UBE3C NIBAN1 SIPA1L2 PSTPIP2 ADAM9 SORT1 LAP3 NRIP1 RPS17 TAL1 EEFSEC PLXNC1 WDR83OS TUBA1A SMAD1 CHN2 SP110 NAMPT PRKCE DOCK5 SUMO2 VCAN PLEKHA1 RASSF3 EMB HEATR5B ZDHHC20 TOMM20 EIF4A1 GNA15 RECK BHLHE40 CTTNBP2 TRIR FIS1 SLC7A8 FOLR2 RPS6KA3 SERTAD2 DENND4A CLASP2 SNX24 RNASE6 OSBPL3 FTL ZEB2 IBTK THEMIS2 SOBP RTN1 FCHO2 SCARB1 CTSZ SUCO COX6B1 CTDSPL MTMR10 TTC27 VPS36 RIF1 NCOA6 SGPL1 PKIB C2CD5 PID1 ARFGEF2 STK3 CTSC TUT7 CNPY3 IL6ST FCRL5 TIPE3 HEXB PDE4B
Column: ppat.1012168.s008.xlsx-Macro-8-gene

Paper: PMC11426456 (part 4 of 4)
